Paper: PMC11831189
Gene lists read by software from the paper's tables and supplementary files (Rummagene). Names were converted to human gene symbols, whatever the organism studied; row order is not kept.

Column: MCO2-6-e70075-s001.docx-0-Target_name
Genes (23): SIRT3, NDUFA1, SIRT1, GAPDH, NDUFA2, NDUFS3, CD38, NPPA, SIRT5, TFAM, MT-ND1, NAMPT, SIRT4, SIRT2, NMNAT2, NDUFS7, SIRT7, NPPB, SIRT6, NMNAT3, NMNAT1, PARP1, MT-ND6
